Paper: PMC6106977
Gene lists read by software from the paper's tables and supplementary files (Rummagene). Names were converted to human gene symbols, whatever the organism studied; row order is not kept.

Column: JO2018-5167829.nxml--Target_gene
Caption: the mutual correlation among of proliferation, apoptosis, invasion, and metastasis through related target genes (**Table 1**)  Target genes of miR-30a in response to cancer cellsSEPT7AEG-1Eya2VimentinUBE3CNCAMMTDHHP1γPIK3CDRPA1Runx2RUNX3Notch1E-cadherinEWS-FLI1CD99PRDM1.EZH2IGF1RIRS2SOX4Slugβ3 integrinSnai1ITGB3EYA2DTLSkp2p53HNF4γETARbeclin 1FOXL2
Genes (18): SOX4, IGF1R, FOXL2, EWSR1, UBE3C, RPA1, DTL, EYA2, RUNX3, EZH2, HNF4A, MTDH, IRS2, SEPTIN7, CD99, PIK3CD, NCAM1, ITGB3
